Paper: PMC2823208
Source: Rummagene, which extracts columns of genes from supplementary tables. Genes are given as human symbols even where the study used another organism, and not in the table's order.

Column: ORT-1745-3674-80-357.nxml--Gene_product
Caption: Primer sequences for RT-PCR and quantitative RT-PCRMMP1MMP2MMP3MMP8MMP9MMP13MMP14TIMP1GAPDHHPRT
Genes (10): GAPDH HPRT1 MMP1 MMP13 MMP14 MMP2 MMP3 MMP8 MMP9 TIMP1
